Source: Rummagene, which extracts columns of genes from supplementary tables. Genes are given as human symbols even where the study used another organism, and not in the table's order.

Genes (18): TIMD4 CACNB3 FGF13 ADRA1B MTMR7 ACSL4 GAPDH ACOX1 SEZ6 SLC25A22 VEGFA SLC12A3 MR1 NKAP SLC9A3 RIMS2 SIX6 NCAM1
Column: 12864_2021_8182_MOESM11_ESM.docx-0-Gene
Caption: Premier 5 software was used to design the primers used for qRT-PCR (Additional file **11**)  Additional file 11

Paper: PMC8647404
